Paper: PMC5159545
Gene lists read by software from the paper's tables and supplementary files (Rummagene). Names were converted to human gene symbols, whatever the organism studied; row order is not kept.

Column: supp_gkw804_nar-02355-v-2016-File009.xlsx-MOLT4_Full_length_Forward_1-Gene_names
Caption: SUPPLEMENTARY DATA
Genes (328): ABCF1, ACTL6A, AHCTF1, APEX1, ARHGAP4, ARHGEF2, ATF1, ATP5F1A, ATP5F1C, BANP, BARD1, BCL11A, BCL11B, BCOR, BEND3, BLM, CAD, CBFA2T2, CBFA2T3, CBFB, CBX4, CDC5L, CEBPB, CFL1, CGGBP1, CHCHD3, CHD3, CKAP5, CMAS, CREB1, CUL4A, DAD1, DBT, DCD, DDOST, DDX17, DDX47, DDX5, DDX52, DDX53, DMAP1, DNAJA3, DNAJC9, DNMT1, DOCK2, DYNC1H1, E4F1, EED, EEF1G, EHMT1, EHMT2, EIF2S1, EIF2S2, EIF5B, ELF1, ELK4, ELMO1, ERG, ESRRA, ESYT2, ETV6, FARSA, FBL, FBLL1, FBXW7, FLI1, GAPDH, GATA3, GFI1, GTF2I, GTF2IRD1, H1-10, H1-2, H1-3, H1-4, H1-5, H4C1, HDAC1, HDAC2, HELLS, HLTF, HMBOX1, HNRNPA2B1, HNRNPD, HNRNPK, HNRNPM, HNRNPU, HP1BP3, HSP90AB1, HSPA5, HSPA8, HSPA9, IFI16, IKZF1, IKZF2, IKZF4, IMMT, INTS6, ISG15, JRK, KDM1A, KDM2A, KDM2B, KHSRP, KIF18B, KIF22, KIF23, KIF2A, KIF2C, KIFC1, KRT1, KRT10, KRT2, KRT5, KRT9, L3MBTL3, LBR, LDB1, LDHA, LEF1, LIN54, LIN9, LMNB1, LMNB2, LRRC59, MAD2L1, MAGT1, MAP6, MAP7D1, MAP7D3, MAZ, MBD4, MCCC1, MDC1, MECP2, MGA, MIDEAS, MKI67, MSH2, MSL1, MSL2, MSN, MTA2, MTDH, MTF2, MYB, MYBBP1A, MYBL2, MYH10, MYH9, MYO1G, MYO9B, NAIF1, NAT10, NCBP2, NCKAP1L, NFATC1, NFATC2, NFKB1, NKX2-5, NOL6, NOLC1, NONO, NOP56, NOP58, NR2C2, NSD2, NSD3, NUCLEOLIN, NUMA1, NUSAP1, OGT, ORC1, PARP1, PATZ1, PAX6, PCGF1, PCNT, PCYT1A, PDCD11, PDS5A, PDS5B, PFKP, PGAM5, PHF2, PLK1, PLRG1, POGLUT1, POLDIP3, POLR1A, POLR1E, POMGNT2, PPIA, PPP1CA, PPP1CB, PPP1CC, PPP1R10, PRC1, PRKDC, PRPF19, PSIP1, PURA, PURB, RACGAP1, RAN, RAP1A, RBM14, RBM39, RBPJ, RCC2, RCOR1, RECQL, RFC1, RFC2, RFC3, RFC4, RFX1, RFX5, RGS14, RIF1, RMI1, RMI2, RPA1, RPA2, RPA3, RPL11, RPL23A, RPL38, RPN1, RPN2, RPS11, RPS14, RPS16, RPS18, RPS2, RPS23, RPS27, RPS3, RPS4X, RPS7, RRBP1, RREB1, RRP1B, RUNX1, RUNX3, RUVBL1, RUVBL2, SAMD1, SART1, SCAI, SEC61A1, SENP1, SERBP1, SET, SFPQ, SKI, SLC25A1, SLC25A11, SLC25A3, SLC25A5, SLC25A6, SMAD4, SMARCAL1, SMC1A, SMC3, SMCHD1, SNRPD1, SP2, SPTAN1, SPTBN1, SRBD1, SSBP1, STT3B, SUZ12, TAF4B, TCF12, TCF3, TCF7, TECR, TEFM, TERF2, TFAM, TFAP4, TFCP2, TFDP2, THAP1, THOC2, TIGD3, TMEM109, TMPO, TNS4, TOP1, TOP2A, TOP2B, TOP3A, TPX2, TREX1, TRIM28, TRIP12, TRRAP, TUBB, TUSC3, UBP1, UHRF1, USP7, VEZF1, VIM, VRK1, VRK3, WDR5, WIZ, XRCC5, XRCC6, YY1, ZBED5, ZBTB2, ZBTB44, ZKSCAN1, ZMYND11, ZNF134, ZNF148, ZNF281, ZNF292, ZNF462, ZNF512B, ZNF639, ZNF644, ZNF696

Column: supp_gkw804_nar-02355-v-2016-File009.xlsx-MOLT4_Full_length_Reverse_1-Gene_names
Caption: SUPPLEMENTARY DATA
Genes (412): ABCF1, ACTL6A, AHCTF1, ALDOA, ALYREF, APEX1, APOBEC3C, ARGLU1, ARHGDIB, ARHGEF2, ATAD3A, ATAD3B, ATF1, ATP5F1A, ATP5F1C, ATP5MK, ATP5PO, BANP, BCL11A, BCL11B, BCOR, BEND3, BLM, BRD2, CAD, CAPZA1, CATSPER2, CATSPERD, CBFA2T2, CBFB, CBX3, CCDC124, CDC5L, CEBPB, CEPT1, CGGBP1, CHCHD3, CHI3L2, CKAP2, CKAP5, CORO1A, COXFA4, CREB1, CXXC5, CYCS, DAD1, DBT, DCD, DDOST, DDX17, DDX47, DDX5, DDX52, DHCR7, DIMT1, DNAJA1, DNAJA3, DNAJC9, DNMT1, DNTTIP1, DOCK2, DPF2, DPM1, DSC2, DYNLL1, EED, EEF1D, EEF1G, EHMT1, EHMT2, EIF2S1, EIF2S2, EIF5B, ELF1, ELMO1, EMD, ESRRA, ESYT2, ETS1, ETV6, FAM76B, FARSA, FBL, FBXW7, FEN1, GAPDH, GATA3, GFI1, GTF2I, H1-10, H1-2, H1-3, H1-4, H1-5, H4C1, HACD3, HARBI1, HBA1, HBB, HDAC2, HELLS, HLTF, HMBOX1, HMGB1, HMGB2, HMGB3, HMGN1, HMGN2, HMGN4, HNRNPA2B1, HNRNPAB, HNRNPD, HNRNPF, HNRNPK, HNRNPL, HNRNPM, HNRNPU, HOXB4, HP1BP3, HSPA5, HSPA8, IFI16, IKZF1, IKZF2, IMMT, JRK, KAT8, KDM1A, KDM2A, KDM2B, KHDRBS1, KIF18B, KIF20B, KIF22, KIF2A, KIF2C, KIF4A, KIFC1, KRT1, KRT10, KRT2, KRT5, KRT9, L3MBTL3, LBR, LDB1, LDHA, LDHB, LEF1, LIN54, LIN9, LMNB1, LMO2, LRRC59, MAD2L1, MAGT1, MAP4, MAZ, MBD4, MCCC1, MCM7, MDC1, MECP2, MEX3A, MGA, MIDEAS, MKI67, MPG, MROH6, MSL1, MSL2, MSL3, MTA2, MTDH, MTF2, MTHFS, MTNAP1, MYB, MYBBP1A, MYBL1, MYBL2, MYH9, MYO18A, MYO1G, MYO9B, NAIF1, NAT10, NFATC1, NFATC2, NFKB1, NFYC, NKX2-5, NOLC1, NONO, NOP56, NOP58, NPM1, NR2C2, NSD2, NSD3, NUCLEOLIN, NUMA1, NUP205, NUP93, NUSAP1, PABPN1, PARP1, PATZ1, PAX6, PCCA, PCGF1, PCGF6, PCMTD1, PCNA, PDCD11, PDS5A, PDS5B, PFKP, PGAM5, PHB1, PHB2, PHF6, PHGDH, PLK1, PLRG1, POLDIP3, POLR1A, POLR1C, POLR1E, POMGNT2, POU2F1, PPIA, PPP1CA, PPP1CB, PPP1CC, PRC1, PRDM10, PRDX1, PRKDC, PRPF19, PSIP1, PSMD3, PTDSS1, PURA, PURB, RACGAP1, RACK1, RAN, RBM14, RBM39, RBPJ, RCC2, RCOR1, RFC2, RFC3, RFC4, RFC5, RFX1, RFX5, RIF1, RING1, RMI1, RMI2, RPA1, RPA2, RPA3, RPL11, RPL13, RPL24, RPL27, RPL35, RPL38, RPN1, RPN2, RPS11, RPS14, RPS16, RPS18, RPS19, RPS2, RPS23, RPS25, RPS27, RPS3, RPS3A, RPS4X, RPS7, RRBP1, RREB1, RRP1B, RUNX1, RUVBL1, RUVBL2, RXRB, SAMD1, SATB1, SELENOH, SERBP1, SFMBT1, SFPQ, SGO2, SH3BP4, SKI, SKP1, SLC24A1, SLC25A1, SLC25A10, SLC25A11, SLC25A19, SLC25A3, SLC25A5, SLTM, SMARCA4, SMARCA5, SMARCAL1, SMARCE1, SMC1A, SMC2, SMC3, SMC4, SMCHD1, SMPD4, SNRPD2, SPCS2, SPTAN1, SPTBN1, SRBD1, SRP9, SRPRA, SRPRB, SSBP1, SSBP3, SSR3, STMN2, STT3B, SUB1, SUGT1, SUN2, SUZ12, TAF6, TAL1, TARDBP, TCERG1, TCF12, TCF3, TCF7, TECR, TERF1, TERF2, TERF2IP, TFAM, TFAP4, TFCP2, TFPT, THAP1, THOC2, THOC6, THYN1, TIMM50, TMA16, TMEM109, TMEM33, TMPO, TMPRSS15, TOP1, TOP2A, TOP2B, TOP3A, TPX2, TRAM1, TREX1, TRIM28, TRIP12, TTC38, TUBGCP3, TUFM, TUSC3, UBP1, UHRF1, USF1, USF2, USP39, USP7, VAPA, VEZF1, VIM, VPS72, VRK1, VRK3, WDR5, WDR82, WIZ, XRCC5, XRCC6, YY1, YY2, ZBED4, ZBED5, ZBTB2, ZBTB25, ZBTB44, ZBTB8A, ZMYND11, ZNF148, ZNF281, ZNF292, ZNF462, ZNF512B, ZNF639, ZNF644, ZNF689, ZNF85

Column: supp_gkw804_nar-02355-v-2016-File009.xlsx-MOLT4_Full_length_Forward_2-Gene_names
Caption: SUPPLEMENTARY DATA
Genes (91): ABAT, ACSL1, BEND3, BLM, CBFB, CFAP119, CKAP5, DBN1, DCD, DDOST, DOCK2, EIF2S1, ELMO1, EPHB2, ETV6, EVPL, FBL, FBLL1, GTF2I, H1-5, HMBOX1, HNRNPU, HSPA8, IFI16, IKZF1, IKZF2, KCNA1, KDM1A, KIRREL2, KRT1, KRT10, KRT2, KRT5, KRT6A, KRT6C, KRT9, L3MBTL3, LBR, LUC7L2, MAGT1, MDC1, MKI67, MRPL57, MYB, MYBBP1A, MYH15, MYO1G, MYOM2, NAT10, NOLC1, NOP58, NR2C2, PARP1, PPP1CB, PPP1CC, PRDM10, PRPF19, RBM39, RPA1, RPA2, RPN1, RPS2, RREB1, RUNX1, SAMD1, SLC25A3, SNX4, SPTAN1, SPTBN1, SSBP1, SUZ12, TCF12, TFCP2, THRAP3, TMEM33, TMEM63A, TMPO, TOP2A, TOP2B, TOP3A, TSC22D2, TTC38, UBXN10, VIM, VWA3B, XRCC5, XRCC6, ZBTB11, ZBTB2, ZBTB44, ZNF148

Column: supp_gkw804_nar-02355-v-2016-File009.xlsx-MOLT4_Full_length_Reverse_2-Gene_names
Caption: SUPPLEMENTARY DATA
Genes (91): ACSL1, ACTB, ACTG1, BCL11B, BEND3, BLM, CBFB, CKAP5, DBN1, DDOST, DNMT3L, DOCK2, EIF2S1, ETV6, FBL, GATA3, GRAMD1B, GTF2I, H1-2, H1-3, H1-4, H1-5, H4C1, HLTF, HMBOX1, HNRNPU, IFI16, IKZF1, IKZF2, KDM1A, KIF22, KRT1, KRT10, KRT2, KRT5, KRT9, L3MBTL3, LBR, LMNB1, LRRC59, MAGT1, MDC1, MKI67, MTF2, MYB, MYBBP1A, MYH10, MYH15, MYH9, MYO1G, NOLC1, NOP58, PARP1, PLK1, PPP1CB, PRPF19, RPA1, RPA2, RPN1, RPS18, RPS2, RPS3, RPS4X, RREB1, RUNX1, SAMD1, SLC25A3, SLC25A5, SPTAN1, SPTBN1, SSBP1, SSR3, TCF12, TECR, TFCP2, TMPO, TOP1, TOP2A, TOP2B, TOP3A, TREX1, TRIM4, TRIP4, VIM, WIZ, XRCC5, XRCC6, ZBTB2, ZBTB44, ZMYND11, ZNF148

Column: supp_gkw804_nar-02355-v-2016-File009.xlsx-MOLT4_3xETS_Forward-Gene_names
Caption: SUPPLEMENTARY DATA
Genes (130): ACTG1, AHCTF1, ALYREF, APBA3, APOBEC3C, ATP5F1A, BANF1, BCL11B, BLM, C1QBP, CBFB, CEP290, CFL1, CGGBP1, CIRBP, CKAP5, CP, DCD, DNAJC9, EEF1D, EEF1G, EIF2S1, ENO1, ERH, ETV6, GATA3, H1-0, H1-10, H1-2, H1-3, H1-4, H1-5, H4C1, HLTF, HMGB1, HMGB2, HMGB3, HMGN1, HMGN2, HNRNPA0, HNRNPA2B1, HNRNPA3, HNRNPAB, HNRNPD, HNRNPDL, HNRNPK, HNRNPL, HNRNPM, HNRNPU, HP1BP3, IFI16, IKZF1, IKZF2, ILF2, IRF1, JUP, KRT1, KRT10, KRT9, LIG3, MCM3, MDC1, MERTK, MKI67, MPG, MSN, MYB, MYBBP1A, MYO1G, NKX2-5, NOL6, NOP58, NR2C2, NUSAP1, PABPN1, PARP1, PAX6, PCBP1, PDCD11, PFN1, PGK1, PLK1, PPIA, PPP1CB, PSIP1, PURB, RALY, RAN, RBM14, RBM39, RBM45, RECQL, RFC1, RMI1, RMI2, RPA1, RPA2, RPA3, RPL11, RPL23, RPL32, RPS14, RPS16, RPS18, RPS4X, RRP1B, RUNX1, SAMD1, SFPQ, SLC25A3, SMARCAL1, SRP14, SRP9, SSBP1, SUB1, TMEM109, TMPO, TOP1, TOP2A, TOP2B, TOP3A, TREX1, VIM, WIZ, XRCC5, XRCC6, ZBTB44, ZMYND11, ZNF512B, ZNF644

Column: supp_gkw804_nar-02355-v-2016-File009.xlsx-MOLT4_3xETS_Reverse-Gene_names
Caption: SUPPLEMENTARY DATA
Genes (126): ADCY4, AHCTF1, ALYREF, APOBEC3C, BANF1, BCL11B, BLM, CBFB, CEBPB, CENPV, CFL1, CGGBP1, CIRBP, CKAP5, COL5A1, DEK, DNAJC9, EEF1B2, EEF1D, EIF2S1, EIF2S2, ETV6, FAU, FBL, GATA3, H1-0, H1-10, H1-2, H1-3, H1-4, H1-5, H4C1, HLTF, HMGB2, HMGN1, HNRNPA0, HNRNPA2B1, HNRNPA3, HNRNPAB, HNRNPD, HNRNPDL, HNRNPK, HNRNPL, HNRNPM, HNRNPU, HP1BP3, HSPA8, IFI16, IKZF1, IKZF2, KHDRBS1, KIFC1, KRT1, KRT10, KRT2, KRT9, LRRC59, MDC1, MKI67, MPG, MSN, MTA2, MYB, MYBBP1A, MYO1G, NFATC2, NKX2-5, NOL6, NOP56, NOP58, NR2C2, NUMA1, NUSAP1, PARP1, PAX6, PDCD11, PPIA, PRSS3, PURB, RALY, RAN, RBM12, RBM14, RBM45, RFC1, RIPK4, RMI1, RMI2, RPA1, RPA2, RPA3, RPL11, RPL23, RPL38, RPN1, RPS16, RPS25, RRP1B, RRP7A, RUNX1, SAMD1, SLC25A3, SMARCAL1, SMIM11, SNRPC, SRP14, SRP9, SSBP1, SUB1, TFAM, TMPO, TOP1, TOP2A, TOP2B, TOP3A, TREX1, TUBAL3, VIM, WIZ, XPA, XRCC5, XRCC6, ZBTB44, ZMYND11, ZNF436, ZNF644

Column: supp_gkw804_nar-02355-v-2016-File009.xlsx-MOLT4_EB1E1_Forward-Gene_names
Caption: SUPPLEMENTARY DATA
Genes (313): ACAD10, ACTL6A, ADAR, ADCK2, AFG2A, ALYREF, APOBEC3B, APOBEC3C, ATG3, ATP5F1A, ATP5F1B, ATP5F1C, BEND3, BLM, BOP1, CALML5, CBFB, CBR4, CDC5L, CDK1, CEP290, CHD3, CHTOP, CIRBP, COIL, CPNE3, DCD, DDOST, DDX10, DDX17, DDX18, DDX21, DDX23, DDX47, DDX5, DDX50, DDX53, DDX54, DHX15, DHX9, DKC1, DNAJC9, DPF2, DSC3, DSG1, DSP, EEF1G, EFTUD2, EIF2S1, EIF2S2, EIF4A3, ELAVL1, ERH, EXOSC2, EXOSC3, FAM24A, FARSA, FBL, FBLL1, FIP1L1, FLG2, FSAF1, FTMT, GAPDH, GAR1, GATA3, GIMAP1, GJC1, GLYR1, GNL3, GPATCH4, GRWD1, GTF2I, GTPBP4, H1-10, H1-2, H1-4, H1-5, H4C1, HARBI1, HLTF, HMGN2, HMGN4, HNRNPA0, HNRNPA2B1, HNRNPA3, HNRNPAB, HNRNPD, HNRNPDL, HNRNPF, HNRNPK, HNRNPL, HNRNPM, HNRNPR, HNRNPU, HNRNPUL1, HNRNPUL2, HP1BP3, HPS1, HPS4, HRNR, HS3ST5, HSPA8, IFI16, IKZF1, IKZF2, ILF2, ILF3, IMMT, JUP, KCNAB2, KDM2B, KHDRBS1, KIF14, KIF22, KIF2A, KIF2C, KIFC1, KNOP1, KRI1, KRR1, KRT1, KRT10, KRT14, KRT16, KRT17, KRT2, KRT36, KRT5, KRT82, KRT85, KRT9, LARP7, LBR, LIG3, LMNB1, LMNB2, LYAR, MAGT1, MAP2, MAP2K4, MATR3, MBP, MCM7, MECP2, MKI67, MPG, MSH2, MTA2, MTREX, MYB, MYEF2, MYO18A, MYO1G, NAIF1, NAT10, NGDN, NHP2, NIFK, NOC3L, NOL6, NOLC1, NONO, NOP10, NOP2, NOP56, NOP58, NPM1, NUCLEOLIN, NUP93, NUSAP1, PABPN1, PAK1IP1, PALD1, PARP1, PCBP1, PDCD11, PES1, PGAM5, PHF6, PLRG1, POLDIP3, POLQ, PPIA, PPP1CA, PPP1CB, PPP1CC, PRC1, PRDM4, PRPF19, PRPF6, PRSS3, PSIP1, PSMC3, PTPN6, PURA, PURB, RAC2, RALY, RAN, RBM14, RBM3, RBM39, RCL1, RECQL, RFC3, RMI1, RMI2, RNF2, RPA1, RPA2, RPA3, RPF2, RPL11, RPL12, RPL13, RPL13A, RPL14, RPL15, RPL17, RPL18, RPL18A, RPL19, RPL23, RPL24, RPL27, RPL28, RPL29, RPL3, RPL30, RPL31, RPL32, RPL36, RPL4, RPL6, RPL7, RPL7A, RPL8, RPN1, RPN2, RPS11, RPS14, RPS15A, RPS16, RPS18, RPS2, RPS23, RPS25, RPS3, RPS3A, RPS6, RPS8, RPS9, RRP1B, RRP9, RRS1, RSL1D1, RUNX1, RUVBL1, RUVBL2, S100A7, S100A8, SEC13, SFPQ, SHANK1, SLC24A1, SLC25A11, SLC25A3, SLC25A5, SLC25A6, SLTM, SMARCAL1, SNRPD1, SNU13, SPCS2, SPOUT1, SRBD1, SSBP1, SSR4, STT3B, SUB1, SYNCRIP, TAF15, TARDBP, TCF12, TERF2, TEX9, THOC5, THOC6, TMPO, TOP1, TOP3A, TPX2, TREX1, TRIM28, TUFM, U2AF1, USP39, UTP14A, UTP4, VAV2, VIM, VRK1, VRK3, WDR3, XRCC5, XRCC6, XRN2, YY1, ZC3H11A, ZMYND11, ZNF148, ZNF512B

Column: supp_gkw804_nar-02355-v-2016-File009.xlsx-MOLT4_EB1E1_Reverse-Gene_names
Caption: SUPPLEMENTARY DATA
Genes (360): ABCF2, ADAR, AFG2A, ALYREF, APOBEC3C, AQP7, ARHGEF2, ARL14EP, ATP5F1A, ATP5F1B, ATP5F1C, BEND3, BLM, BOP1, BRIX1, C14orf93, C1QBP, CBFB, CBX3, CCT4, CDC14A, CDK1, CEBPB, CEP290, CHTOP, CIRBP, CKAP5, CMAS, COIL, CREB3L3, CSE1L, DCD, DDOST, DDX17, DDX18, DDX21, DDX23, DDX24, DDX27, DDX5, DDX50, DDX51, DDX52, DENND5A, DHX15, DHX9, DKC1, DNAJA1, DNAJC9, DOCK2, DPF2, DROSHA, DTX3L, DYNC2H1, EBNA1BP2, EEF1G, EFTUD2, EIF2S1, EIF4A3, ELAVL1, EMD, ENO1, ERH, EXOSC3, FAM120C, FARSA, FBL, FBLL1, FIP1L1, FLG2, FTSJ3, FUS, FYB2, FYTTD1, GAPDH, GAR1, GATA3, GIMAP1, GLYR1, GMFG, GNL3, GPATCH4, GTF2I, GTPBP4, H1-0, H1-10, H1-2, H1-3, H1-5, H4C1, HARBI1, HBB, HELLS, HLTF, HNRNPA0, HNRNPA2B1, HNRNPA3, HNRNPAB, HNRNPD, HNRNPDL, HNRNPF, HNRNPH1, HNRNPH3, HNRNPK, HNRNPL, HNRNPLL, HNRNPM, HNRNPR, HNRNPU, HNRNPUL1, HNRNPUL2, HP1BP3, HPS4, HSD17B12, HSPA8, IDH2, IFI16, IKZF1, IKZF2, ILF2, ILF3, KCNAB2, KDM2B, KIF22, KIF2C, KIFC1, KLHL17, KNOP1, KPNA2, KRI1, KRR1, KRT1, KRT10, KRT14, KRT2, KRT5, KRT9, LARP7, LBR, LGALS9, LMNB1, LYAR, MAGEE1, MAGT1, MATR3, MCM5, MCM7, MDC1, MECP2, MKI67, MNT, MPG, MSL2, MTA2, MTF2, MYB, MYBBP1A, MYEF2, MYO1G, NAIF1, NAIP, NAT10, NFATC2, NGDN, NHP2, NIFK, NKX2-5, NOC2L, NOC3L, NOL11, NOL6, NOLC1, NONO, NOP10, NOP2, NOP56, NOP58, NPM1, NUCLEOLIN, NUP93, NUSAP1, OLIG3, PABPN1, PAK1IP1, PARP1, PATJ, PCBP1, PCBP2, PCBP3, PCGF1, PCNA, PCYT1A, PDCD11, PDCD5, PDHB, PES1, PFKP, PGAM5, PHF6, PINX1, PLRG1, POLDIP3, PPAN, PPIA, PPP1CA, PPP1CB, PPP1CC, PRC1, PRF1, PRKDC, PRPF19, PRPF6, PRSS3, PSIP1, PTPN6, PURB, RAC2, RACGAP1, RALY, RAN, RBM14, RBM28, RBM3, RBM34, RBM39, RBMX, RBMXL1, RECQL, REPIN1, RFC2, RFC3, RHOG, RIF1, RIOX1, RMI1, RMI2, RNF2, RPA1, RPA2, RPA3, RPF2, RPL10A, RPL11, RPL12, RPL13, RPL13A, RPL14, RPL15, RPL17, RPL18, RPL18A, RPL19, RPL21, RPL23, RPL23A, RPL24, RPL27, RPL27A, RPL28, RPL29, RPL3, RPL31, RPL32, RPL34, RPL36, RPL37A, RPL38, RPL4, RPL5, RPL6, RPL7, RPL7A, RPL8, RPN1, RPN2, RPS11, RPS13, RPS14, RPS15, RPS16, RPS18, RPS19BP1, RPS2, RPS23, RPS25, RPS26, RPS3, RPS3A, RPS4X, RPS6, RPS7, RPS8, RPS9, RRP1B, RRP9, RSL1D1, RUNX1, RUVBL2, SFPQ, SH2D1A, SLC25A1, SLC25A11, SLC25A3, SLC25A5, SLC38A6, SLTM, SMARCAL1, SNRNP40, SNRPD2, SNU13, SPOUT1, SSBP1, SSR1, SSR4, STAU1, STT3B, SUB1, SUZ12, SYNCRIP, TAF15, TARBP1, TARDBP, TASOR, TBC1D32, TBL3, TCF12, TDRD1, TERF2, TFCP2, THOC5, THOC6, TMED10, TMEM37, TMPO, TOP1, TOP3A, TPX2, TREX1, TRIM28, TUFM, TUSC3, U2AF1, UBE2R2, USP39, VIM, VRK1, VRK3, VWA3B, WDR12, WDR43, WDR46, XRCC5, XRCC6, XRN2, YY1, ZFYVE26, ZMYND11, ZNF143, ZNF22, ZNF512B

Column: supp_gkw804_nar-02355-v-2016-File009.xlsx-KG-1_Full_length_Forward-Gene_names
Caption: SUPPLEMENTARY DATA
Genes (355): ABCF1, ABI1, ACACA, AHCTF1, ALYREF, APOBEC3C, ARGLU1, ARID1B, ASPH, ATF1, ATF6B, ATP5F1A, ATP5F1C, BANP, BCAS2, BCL11A, BCOR, BEND3, BHLHE40, BLM, CAMK2G, CBFA2T3, CBFB, CBX3, CCDC124, CCHCR1, CDC5L, CDT1, CENPV, CGGBP1, CKAP5, CREB1, CTBP1, CTBP2, CXXC5, DBT, DCD, DDB1, DDB2, DDOST, DDX18, DECR1, DEK, DENND2C, DHCR7, DNAJC9, DNMT1, DNTTIP1, DOCK2, DPM1, DYNLL1, E2F3, EED, EEF1B2, EEF1D, EEF1G, EHMT2, EIF2S1, EIF2S2, ELMO1, EMD, ERH, ERMN, ESRRA, ETV6, FAM111B, FARSA, FBL, FBLL1, FOXP1, FSBP, GATA1, GATA2, GFPT2, GLYR1, GOLIM4, GTF2I, H1-10, H1-2, H1-3, H1-5, H4C1, HABP2, HARBI1, HDAC1, HDAC2, HLTF, HMBOX1, HNRNPA2B1, HNRNPA3, HNRNPAB, HNRNPD, HNRNPK, HNRNPM, HNRNPR, HNRNPU, HNRNPUL1, HNRNPUL2, HP1BP3, HS2ST1, HS3ST5, HSD17B12, IFI16, IKZF1, IKZF2, INO80, INTS3, KDM1A, KDM1B, KDM2B, KIF14, KIF22, KIF2A, KMT2A, KRT1, KRT10, KRT14, KRT16, KRT17, KRT19, KRT2, KRT4, KRT5, KRT6A, KRT6C, KRT9, KTN1, L3MBTL3, LBR, LDB1, LIG3, LIN54, LIN9, LMNB1, LRRC59, LYL1, MACROH2A1, MAGT1, MAP3K3, MAP6, MAZ, MCCC1, MCCC2, MDC1, MGA, MIDEAS, MKI67, MOGAT2, MPG, MPHOSPH9, MSANTD4, MSH2, MSH6, MSI2, MSL1, MSL2, MT-ND6, MTDH, MTF2, MTOR, MTSS1, MYB, MYBBP1A, MYBL2, MYC, NAIF1, NAT10, NDRG1, NFIX, NFRKB, NFYA, NFYB, NFYC, NOP56, NOP58, NPM1, NR2C1, NR2C2, NSD3, NTHL1, NUCLEOLIN, OFD1, OR8B8, ORC5, PABPN1, PANX2, PARP1, PATZ1, PBX2, PBX3, PCBP1, PCBP2, PCGF1, PDCD11, PDS5B, PFKFB3, PGAM5, PHF3, PHF6, PKM, POLDIP3, POLR1A, POLR1B, POLR1C, POLR1E, POLR2E, PPP1CB, PPP1CC, PPP1R10, PRDM10, PRKDC, PRPF19, PRSS3, PSIP1, PTDSS1, PTPMT1, PURA, PURB, PZP, RAD51B, RAG2, RB1, RBM14, RBM39, RBPJ, RCOR1, RFC4, RFC5, RIF1, RING1, RMI1, RMI2, RNF2, RPA1, RPA2, RPA3, RPL11, RPL27, RPL27A, RPL37A, RPN1, RPN2, RPS16, RPS18, RPS2, RPS25, RPS3, RPS4X, RPS7, RRBP1, RREB1, RSPRY1, RTTN, RUNX1, RUNX3, RUVBL1, RUVBL2, S100A9, SAMD1, SDCBP, SEC61A1, SEPHS1, SERBP1, SF3B6, SFPQ, SIPA1, SKI, SKP1, SLC25A1, SLC25A11, SLC25A3, SLC25A5, SLC25A6, SLC35C1, SLTM, SMAD3, SMARCAL1, SMARCC1, SMCHD1, SNTN, SP3, SPI1, SRBD1, SSBP1, SSBP2, SSBP3, SSBP4, STARD8, STEAP2, STK32C, STT3B, SUB1, SUN2, SUZ12, SYNCRIP, TARBP1, TCF12, TCF3, TERF2, TERF2IP, TFAM, TFAP4, TFCP2, TFDP1, THOC2, THRAP3, TIGD1, TLR3, TMPO, TOP1, TOP2A, TOP2B, TOP3A, TOX4, TRAF3IP3, TRAM1, TRIM4, TRIP12, TRPS1, TRRAP, TUFM, U2AF2, UBP1, UBTF, VAPA, VDAC1, VEZF1, VIM, VRK1, VRK3, WDR5, WIZ, XPNPEP2, XRCC5, XRCC6, YY1, ZBED4, ZBED5, ZBTB17, ZBTB2, ZBTB25, ZBTB43, ZBTB44, ZBTB7B, ZCCHC3, ZEB2, ZMYND11, ZNF134, ZNF148, ZNF292, ZNF367, ZNF639, ZNF644, ZNF687, ZSCAN5C

Column: supp_gkw804_nar-02355-v-2016-File009.xlsx-KG-1_Full_length_Reverse-Unnamed_6
Caption: SUPPLEMENTARY DATA
Genes (288): ABCF1, ACACA, ACAD8, ACSS2, ACTL6A, AHCTF1, ALYREF, APOBEC3C, APTX, ATF1, ATF6B, ATP5F1A, ATP5F1C, BANF1, BANP, BCAS2, BCL11A, BCOR, BEND3, BIRC2, BLM, CBFB, CBX3, CCHCR1, CENPV, CGGBP1, CKAP5, CREB1, CSE1L, CTBP1, CTBP2, CXXC5, DBT, DDB1, DDOST, DDX18, DECR1, DNAJA3, DNAJC9, DNMT1, DNTTIP1, DOCK2, DPM1, DYNLL1, DYNLL2, E2F3, E4F1, EEF1E1, EEF1G, EIF2S1, EIF2S2, ELF1, EMD, ERG, ERH, ESRRA, ETV6, FARSA, FBL, FEV, FLG2, FLI1, FOXP1, FSBP, GATA1, GATA2, GDAP2, GPX1, GTF2I, H1-3, H1-5, H4C1, HDAC1, HDAC2, HLTF, HMBOX1, HNRNPA0, HNRNPA2B1, HNRNPA3, HNRNPAB, HNRNPD, HNRNPK, HNRNPM, HNRNPU, HS2ST1, IFI16, IKBKG, IKZF1, IKZF2, INO80C, IQGAP2, JRK, KDM1A, KDM1B, KDM2B, KIF14, KIF22, KIF2A, KRT1, KRT10, KRT14, KRT2, KRT5, KRT77, KRT9, L3MBTL2, L3MBTL3, LBR, LDB1, LIG3, LIN54, LIN9, LMNB1, LRRC59, LYL1, MAGT1, MAU2, MAZ, MCCC1, MCCC2, MDC1, MGA, MIB2, MIDEAS, MKI67, MPG, MSANTD4, MSH6, MSI2, MSL1, MTDH, MTF2, MTSS1, MYB, MYBBP1A, MYBL2, MYC, MYO9B, NAIF1, NAT10, NFATC1, NFATC2, NFRKB, NFYA, NFYC, NONO, NOP56, NOP58, NPM1, NR2C2, NSD3, NUCLEOLIN, OFD1, PARP1, PATZ1, PBX2, PCBP1, PCBP2, PCGF1, PDCD11, PDK3, PGAM5, PKM, POLDIP3, POLR1A, POLR1B, POLR1C, POLR1E, PPP1CB, PRKDC, PRPF19, PSIP1, PTDSS1, PTPMT1, PURA, PURB, RB1, RBM14, RBM39, RBPJ, RFC2, RFC3, RFC4, RMI1, RMI2, RPA1, RPA2, RPA3, RPL11, RPL23, RPL27, RPL38, RPN1, RPN2, RPS14, RPS16, RPS18, RPS2, RPS25, RPS3, RPS7, RRBP1, RREB1, RUNX1, RUNX3, RUVBL1, RUVBL2, SAMD1, SERBP1, SERPINA12, SF3B3, SFPQ, SKI, SKP1, SLC25A1, SLC25A11, SLC25A3, SLC25A5, SLTM, SMARCAL1, SMCHD1, SMG6, SNRPD3, SP1, SPI1, SRBD1, SRP9, SSBP1, SSBP2, SSBP3, SSBP4, SSR3, STT3B, SUB1, SUZ12, TCF12, TCF3, TFAM, TFAP4, TFCP2, TFCP2L1, TFDP1, THOC2, THRAP3, TIGD1, TMPO, TOP1, TOP2A, TOP2B, TOP3A, TRAF2, TRAF3IP3, TRAM1, TRERF1, TRIM28, TRIP12, TRIP13, TRPS1, TRRAP, U2AF2, UBP1, UBTF, UCHL5, VAPA, VEZF1, VRK1, VRK3, WDR5, WIZ, WSB1, XRCC5, XRCC6, YAF2, ZBED4, ZBTB17, ZBTB2, ZBTB25, ZBTB43, ZBTB44, ZBTB7B, ZEB2, ZMYND11, ZNF148, ZNF292, ZNF367, ZNF639, ZNF644, ZNF740
